Paper: PMC13569781
Source: Rummagene, which extracts columns of genes from supplementary tables. Genes are given as human symbols even where the study used another organism, and not in the table's order.

Column: mmc1.pdf-1-IFNAR1
Genes (41): MKI67 IRF1 ITK IL2RB IFNG NFATC2 IL21R PAK2 MAF KLRG1 ITGB2 PRDM1 IL33R RORC IL17A IL21 IL10RA IL18R1 IL13 PRF1 IL27RA IKZF2 IL9 IL17F IL2 LAMP1 NRP1 NFKB1 LCK IL23R KLRB1 SELL LRRC32 NT5E LAG3 IRF4 IFNGR1 PDCD1 IL10 IL2RA JAK3

Column: mmc1.pdf-2-SOCS1
Genes (15): TGFB1 TNFSF10 STAT5B TBP TNFRSF9 STAT5A TNF SOCS5 SOCS3 TBX21 GATA3 TIGIT TNFRSF18 TNFRSF1B TNFRSF4

Column: mmc1.pdf-3-Housekeeping_Genes
Genes (5): UBC ACTB HPRT1 GAPDH B2M
